Gene lists read by software from the paper's tables and supplementary files (Rummagene). Names were converted to human gene symbols, whatever the organism studied; row order is not kept.

Genes (7): HS2ST1 HNMT NDUFA8 NDUFA5 NUDT12 PPCDC PSTK
Column: molce-43-086.nxml--Branch_model_PSGs
Caption: NOVA1, SOD3, SOX14, TMEM80, and UBXN11 were also positively selected in the red-crowned crane (**Table 3**)  PSGs shared in both red-crowned crane and common ostrichBranch modelsM0:one-ratioaKIAA1009NOVA1SOD3SOX14TMEM80UBXN11

Genes (6): SOX14 NOVA1 TMEM80 SOD3 UBXN11 CEP162
Column: molce-43-086.nxml--PSGs

Genes (85): SYNJ2BP SERBP1 LEMD2 IQCH CEP162 MED9 IL9R VOPP1 ARL4A ENO4 NDUFA8 SOX14 C12orf43 APOH AFTPH IGSF6 IQCE HNMT PARVG GTPBP6 MAFK CCDC117 LRIF1 MRM2 TMEM80 NOVA1 RPS6KL1 HACD1 TMC5 DPH5 C8orf33 SOD3 TMEM35A HS2ST1 RSU1 RPP14 SPNS3 CCDC122 ACP6 SERHL2 NIPAL4 PSTK PLEKHG7 PDCD11 TTC29 TMEM17 CFAP410 IQCB1 SHISA9 NDUFA5 GP9 PHAX TRMT10C CCDC18 MDH1B PPCDC NMI TMEM100 NUDT12 CLUL1 LEPROTL1 EBNA1BP2 UBXN11 ABRACL DEUP1 NSUN3 LDLRAD1 METTL25 MPZL2 CCDC3 IHO1 RPL31 RGS22 CACNG4 XKR6 UBL3 HEY1 C3orf38 DCAF7 CLBA1 LSM6 SFI1 PARVA RAP1B HMGXB4
Column: molce-43-086_suppl_table.xlsx-Table_S8-Table_S8_PSGs_of_the_red-crowned_crane_using_a_branch_model
Caption: which is substantially longer than the average lifespan recorded in 144 other avian species (**Supplementary Table S1**)

Genes (32): BCAP29 PIGL RFLNB PARP9 CCDC73 PDILT TMEM140 CA4 DNASE2B TMEM74 NFAM1 SLX4IP TMEM156 LYPD6B SELENOP SOD1 C8orf48 KNOP1 C18orf21 SOD3 RSPH9 IL2RB BOK TMEM80 IFNGR1 LRP11 RUBCNL NOVA1 UBXN11 SOX14 REC114 ZMYND12
Column: molce-43-086_suppl_table.xlsx-Table_S11-Table_S11_PSGs_of_the_common_ostrich_using_a_branch_model
Caption: which is substantially longer than the average lifespan recorded in 144 other avian species (**Supplementary Table S1**)

Genes (19): TSPAN5 ASB10 CLEC16A XPO5 FN1 TEX14 TPCN1 SRM EXOC1 DCAF1 TCF20 CDHR2 PPA2 FGD6 CKAP4 RPGR CDAN1 ETNK2 VASH1
Column: molce-43-086_suppl_table.xlsx-Table_S12-Table_S12_PSGs_of_the_common_ostrich_using_a_branch-site_model
Caption: which is substantially longer than the average lifespan recorded in 144 other avian species (**Supplementary Table S1**)

Genes (1979): GHITM HTATSF1 FBXO40 CABIN1 RMP64 DUS1L CCDC77 HID1 TMEM125 POMT2 CHRNA1 TSPOAP1 PCGF6 MARCHF8 C7orf25 BMERB1 CFAP70 FGD6 THAP4 ATOSA SYNDIG1 ATF2 SUGP1 LGMN TRIOBP RNF10 MARF1 CDC5L GLO1 WDR25 ANXA5 SH3D19 CHST8 HMOX2 MLF1 PUS7 PARN TCTN2 SYNPO2L TOE1 EXD3 DPH5 APOB MYEF2 ZNF598 TIFA SNAP47 POR TRMT5 PDCD11 KIF11 SQOR ZNF407 RPAIN SLC7A9 NIFK APLP2 PDE12 ERRFI1 HHATL IFT27 KIAA0408 TET1 OMA1 ANLN DCSTAMP KLHL29 TET2 RMND1 ZMYND8 FAM161A IVNS1ABP KEL NOP14 UBE3D FOXK2 ODF2 COBLL1 DHX40 ATP5MC3 METTL5 TMEM237 SORBS1 EBNA1BP2 UPF1 CGRRF1 CKAP4 FEN1 TBC1D13 COQ8A PLEKHA3 PLEKHA7 DENR GPR141 CYP20A1 FANCA PHF10 GRAMD1C ACOT13 PMS2 BCLAF3 PEX12 FRA10AC1 LRRTM2 RAD21L1 RHBDL3 MAP3K8 ZCCHC8 NUDT12 COQ3 CFAP298 CEP78 C8B NAIF1 WASHC5 COMMD7 DNAJC17 DDX11 PNP NOAZFP D2HGDH PPP1R3B DPM2 SPOCK3 SMC2 ENO4 SERBP1 RSPH9 LURAP1L SSR1 SPNS3 CCNJ IGSF6 SETD7 SYTL3 CDK9 NAA25 FAM171A1 COL17A1 SPATA20 XKR6 ARMH4 PTAR1 ZMAT5 HCFC2 C5orf63 TCF20 FRRS1 CRYZL1 ALAS1 GOLGB1 CHST15 BEND3 SYCP1 TPCN2 COX5A NAT9 TATDN3 TXNDC16 AFG2A BCL7A ASCL4 FAM114A2 HP1BP3 CCDC92 PHACTR2 RETREG1 NHS ZCCHC2 ELMOD2 PLB1 TMEM231 TBCE GNPTG MOCS3 GRAMD1B TRIP11 ZFAND1 DHRS3 COLEC12 PALB2 CPPED1 SLC35E2B DEPDC1 NXPH1 ELMOD1 MTG2 SELENOP MTRR WDR26 KLHDC1 ETNK1 ARL4A SOCS6 CEP162 AMN1 RMC1 GALC CCDC191 TMOD3 DCAF17 CAMSAP2 ZGRF1 IMPA2 TRAPPC12 MARCHF6 MRPL22 NUDT6 CGAS IYD THEMIS NUP188 SRFBP1 TRMT44 STON2 RNF138 UBXN7 SH3PXD2A PRDM10 ANAPC1 TMTC3 NDUFV2 BRAT1 GPR63 HIVEP1 CFAP300 NOLC1 UACA DMTF1 CXCL14 HYKK ZNF750 DGLUCY HIVEP2 TTC19 PPM1F RNF6 AHI1 C2orf66 CCDC59 GET4 CIDEA FKTN MUTYH RBM15B HIF1AN NCAPG2 OSR1 POGZ MGST2 GNPTAB CINP ARMC9 RIN3 SLC24A5 TNIP1 ASPA EXOC7 RUBCNL HEATR6 OTOA CCT2 RBBP8 PRLR RPN1 STARD9 TTC29 CLYBL INHBA TSR3 TIPRL EXTL2 NPHS2 EP400 SHISA9 GLIS1 GAB3 UPK1B DNAJC13 SLC2A12 TJAP1 GJB6 ALG6 FAM149A YLPM1 KCTD4 ART4 FBXO3 CCDC50 IKBIP CCDC170 HMGXB4 SLC30A9 STIL SKAP2 MRPL37 ZMYND10 CNST CRYM FAIM ASXL3 CEP43 MYOZ2 BCCIP RCC1L ELP6 SIRT3 TSTD2 SH2D4A PAQR9 SHPK KIAA1549 INPP5E WFS1 CCDC146 NOP16 TRAF6 SYT13 FRS2 PLA2G6 PDCD4 SARM1 SPTY2D1 MALL FTO NCAPG BTD IFNLR1 COPS7A AHSG ATP6V1D HELB GGA3 C1QBP FN3KRP OVOL2 GPLD1 B3GLCT COMTD1 ACAD11 LZIC BICRAL RFLNB PEAK3 PRPF4 ABHD5 POGLUT2 RWDD3 TMEM177 ZNF217 GPR26 ARHGDIB TPST1 SPG11 NSUN6 VPS35L MAMLD1 MKRN2 ANKDD1B ANKS3 ACER1 C1QB LCOR USPL1 IPMK DLGAP5 SPIRE1 TSPAN1 FANCD2 PPIL4 TNFAIP3 FAABTP ATXN10 MPP4 CCDC14 EXOC3L4 CHODL SAXO2 LRRC30 ALDH1L2 DNAI7 MYOCD PRMT9 TSG101 NEU2 IMPA1 DENND11 SFI1 C1orf146 SLC19A2 C1QTNF4 SLC35B3 DCP2 ZC2HC1A IRF1 ALDH9A1 ASMT ZSWIM8 HS3ST1 NIF3L1 PNPLA8 FGF6 MORC3 ORMDL3 CFAP69 RCN1 VPS33A CCDC18 GTPBP10 ANAPC4 FANCI BLNK KMT5B GDPD4 DISP3 DRAM1 C1QTNF6 IDNK BBS7 C6orf120 BUB1B MGLL PDXK EPHX4 SENP5 PPIC SNRPA1 MMRN1 PIK3AP1 CMAS GPR146 NIT2 CDADC1 KMO DNAJC5 FASTKD1 CFLAR ANGPTL3 DLK2 ATAD5 IL2RB PEX11A TM9SF3 SFSWAP FBXO33 MFSD6 LSMEM1 MRPS28 TMED5 CRACD USP53 COMMD6 ZFYVE1 HGF EEA1 HEG1 NKAPD1 CEP290 ATG16L1 RPGR KDSR PAWR PRRG4 RNF169 ANKIB1 SCG3 CD59 PALMD NARF DEK BEND7 NSUN3 RAD51D ELF2 TTPA CDHR3 FAM91A1 CHST1 OTOP2 ATP6V1C2 ADNP2 ETFDH GAS2L3 RPP40 BFSP1 SMG7 PHRF1 LYAR RFWD3 TXNDC5 AMDHD2 RNF223 ZDHHC6 BLVRA MAP3K19 CDCA7L KRT80 TMEM94 PAK1IP1 SREBF2 F2RL2 SPARC ATXN2 MCM10 PPA2 PHC3 CDH17 PEX13 GMNN NOL6 ARID4B SUCO PIGL LTV1 CLDN20 TRMT61A GTPBP6 MFSD8 PIGT SHTN1 STXBP4 IL23R ETNK2 ADGRG4 RETREG3 ERGIC1 EXOSC8 RPF2 PGAP6 LNPK PTGR3 PPME1 UEVLD RGS22 MTBP ATG3 BBX GPR160 ETFBKMT MRPS31 COMMD2 SLC66A3 MIDEAS SNX8 C1orf50 YEATS4 NUP58 SERPINB1 TDP1 GLRB TTLL11 CDC7 FDXACB1 VASH1 CCDC28A SLTM PPP1R15B SLC35F4 MTHFSD SYBU MSANTD2 CEP97 KATNBL1 MAFG SMAP1 LYPLAL1 APOLD1 NAB1 SERTM1 TUBGCP5 CLN5 VCAM1 VIT ZNF536 TEKT1 DDO AGTR1 SLC7A14 MFAP4 RAB3IP CIITA PARP9 FADS6 DTWD1 CFAP65 SPOCK1 SAMD3 SECISBP2L IL1R2 FBXO31 OAT LARP4B HRG BAHD1 SDAD1 CPE CTBS AKAP1 CDHR2 SLC25A38 POF1B PAG1 PROM1 LRRC45 CDK12 METAP1D IRAG1 EXOSC10 SLC22A16 COMMD8 OTULIN DAP3 MRPS10 ANKLE2 M6PR LRRTM1 PDHB MICU3 ZNF644 ZNF185 FBXO16 LRIF1 TCTN1 ALG8 JCAD S100Z CLTRN REC114 RFT1 SP3 MTPAP MED14 PIWIL1 U2SURP WAC COA7 PPM1D SPART DEUP1 OSCP1 MAPK13 SLC35D2 POGLUT3 NDUFS3 SKI SLC7A13 GBF1 NUDCD1 PACC1 ENKUR EOMES SASS6 UTP18 MIGA1 STARD4 TMEM209 ADGRG1 SH3BGRL3 AHRR STK11IP FGD5 CD274 TKT MCUB FSHB POLR1D VPS37A MICALL2 TPCN1 SLC15A5 ZBTB42 ACP6 PTPDC1 CARD9 RNFT1 CYB5R2 C21orf91 FRMPD4 MRPS23 M1AP ABCD3 FAM13C FSD2 CABCOCO1 CRLF3 USP14 PENK TMEM268 AAGAB KLHDC3 CDO1 SLC15A4 MICU2 CLDN12 SUZ12 SLC37A3 PCARE TTC8 DMRT3 HPS3 ERLEC1 TM6SF1 WDR4 SART3 LIPC NOM1 LEKR1 WDR53 NDUFAF4 TXNDC11 BNIP3 NTMT2 RD3 WASHC3 NOCT ASH1L MRPL14 SVIL KCNRG SAMD15 ADRM1 CAMLG KLF5 SCFD1 NUP88 MDM4 SNX4 PUS10 TMEM131L FASN SDE2 POLR3E SPIDR RASSF8 GPR137C TMEM248 GFRAL EEIG1 MRGBP FAM149B1 CARHSP1 CTH LARP7 ZNF800 CCDC181 PLSCR5 NEK9 ZNF507 SMPDL3B TTYH3 TRA2A ANKRD22 CD44 HINFP FGF23 SLC46A3 HMGXB3 RSL24D1 TECR NECAP1 TRIM37 MTFMT DTNBP1 BEGAIN TECPR1 OSGIN1 OTUD1 IL22RA2 SMPD4 HECTD1 CFAP210 IL17RA MLC1 SRP19 RNF222 C12orf43 HGSNAT CFAP54 EDEM2 DDOST TOPAZ1 MMAB MAT2B HOXA3 HELLS DDX55 GOLGA2 AGR2 DLG5 MRPS2 IWS1 SOAT1 POMGNT1 MTMR14 STK36 CMC1 GLMN SQSTM1 QSOX2 CLSPN ST14 SLC60A1 RMDN1 LRRC40 MSANTD3 SLC38A1 NEK8 PPIG FAM8A1 DTHD1 RBSN LNP1 SLC30A10 TNRC6B TTC12 ZNF281 GASK1B SUPT6H CDR2L ZNF469 NFAT5 ODF2L CHFR PDILT LRPPRC MYOT OIT3 CLMP CGNL1 CEP44 SWT1 CMTM8 LRRK1 PGAP4 PGAP1 TDRP FBXL4 TP53I11 TAF7 DEPDC7 QSER1 TBC1D23 BICC1 RBP2 PHOSPHO2 MLKL CDAN1 PHC1 HIC2 IMPACT DNAAF1 PHF21A NBR1 ATXN1 UFL1 LINS1 DOK7 B4GALT4 FBXO42 MCCC2 PLEKHA8 BAIAP3 CCDC51 HBP1 MSANTD4 COX20 DNAL1 AIMP1 MYD88 ZFAND4 CCDC134 ANGPTL4 RPL22L1 FBXO30 NAAA ACOT12 AFTPH SEL1L3 INPP5K MMS19 CCDC85A PLIN5 ZNF488 NDC1 DCTN4 TEKT2 PWWP2A NFRKB BIVM GPNMB RHAG RPA3 MICALL1 C11orf87 SGPP2 NIPAL2 NCF2 LRWD1 NMRK1 MMP23B BCL9 TMEM192 ETAA1 SLC17A9 OGFOD1 TSC1 MARCHF7 RRBP1 LRRC23 TMF1 CABLES2 PSTK MMUT CENATAC TDRD6 TMEM168 CYP26A1 SNRNP35 REST LUZP1 NRG3 CCDC149 SLC35G2 TOR1AIP2 ERCC6 GORAB ZRANB2 DIMT1 GCLC TARBP1 SLC60A2 SNX16 EAPP POC5 RASSF6 RUFY3 GLDN GAPVD1 BEND5 SEC16A CPAMD8 SPIC IL13RA1 HACD1 TMEM169 SERHL2 HMGCLL1 IMMP1L PINK1 F3 SERAC1 PPP1R17 WWTR1 ISM1 WDR81 RBM45 NMD3 ZNRF3 DDX46 TMEM184C GTF3A XRCC2 MGME1 GPATCH1 PCCB DNASE2B PPCDC MFNG TTL MEIOB SRRM4 SNRK NFATC3 ABHD11 USP19 CPOX TRMT13 FDXR NCOR1 ATG2B AGGF1 RAD52 KDM7A SLC39A10 FIGNL1 CEP19 CEP170 SPON2 SUSD6 NHLRC2 ITPRID2 TMEM178A DOLK CRACDL TOMM70 TRIM32 JAM3 TC2N GPCPD1 CEP85 CLIC6 MATN2 CEP41 EXOC1 PNLDC1 TRMT10C P4HTM MDH1B MFSD11 E2F7 MYCBPAP HPS6 RAD54L IFT122 GPR155 SIRT5 MBOAT1 COX7A2L MGST1 AREL1 ZNF326 WNK1 NCAPD3 CAPRIN2 NALF1 MKKS BTG2 BCAP29 MLEC RFESD NSUN7 TMEM144 ZNF318 FNDC1 TECTB ANKRD29 ZC3H6 RNF111 BCLAF1 SCAMP4 PMS1 TSPO SLC30A8 SRSF4 AIMP2 FCF1 PPP1R42 CACYBP GNS SETX NRBF2 FOSL2 GMNC MAP7D2 SIMC1 PHACTR1 NSMF LCP2 PATZ1 AKAP12 GIGYF2 URB2 TAF1D BIRC7 SOD3 SESTD1 SCAF8 SAMSN1 SDHB GRK7 ALKAL2 ACMSD CDCP1 DNAJC12 WBP2NL VPS26A FHDC1 RSL1D1 RBM17 PTCD2 BMF SYCP2L CCP110 AASS GABRP STRA8 SGO2 FN1 MTRES1 HEPACAM2 MCU BDNF UBE2J2 RLIG1 RBM19 CTTNBP2NL WRNIP1 HEXD LMO7 UTP23 NMI EEF1E1 SCN3B KCTD17 THSD1 DUS2 CEP57L1 ANKRD33B SEH1L SUGP2 ANKZF1 BROX ADGRD2 METTL25 FGL2 RWDD2B VAT1L ODAD2 HAO1 CREB3L2 AQR RESF1 CWF19L1 ASB10 SERPINF2 GDAP2 HPS4 DNAI4 GEMIN5 SLC38A12 MPHOSPH8 METTL15 DNAJC10 LECT2 C5orf22 TTLL7 METTL13 ILDR1 TOPBP1 KIAA0232 CIZ1 ALS2 TTC33 XPR1 SUSD5 GUF1 NOD1 METTL4 LYRM1 NKTR AMZ1 MSLN KANK4 VSTM5 TNFAIP2 SUPT7L WDR44 FBXO25 TERF2 AFF4 BHLHA15 ADI1 MTTP SPINT1 ARIH2 RIMBP2 NMUR2 GCN1 TMEM196 METTL6 TMEM26 MCM3 MRM2 TIGAR PRP4K ST3GAL5 PLAGL2 MOGAT1 ORC1 PIAS4 DCAF1 CSRNP3 TRAF3IP2 ITGA6 IFT88 SDHA SLC12A8 NSMAF ATP1B3 DCAF5 SGPP1 ZFC3H1 CEP152 TMEM259 THNSL2 SRMS PEX16 STXBP3 HGD C8A EVI2A QRICH1 PDZK1 ANKRD50 EEFSEC BPNT2 ICE2 TPD52L2 TMEM156 ZPLD1 HEY1 DCN RGS10 RNASEH2B SERGEF DCP1A UROS FBXW8 CARD19 STEAP4 BLOC1S4 SERPINB5 SLC40A1 EEF1AKMT1 BICDL1 CEP63 CRTC1 VSTM4 CCDC47 ATG13 ECI2 AASDH ATG4B DENND10 DRAXIN CLDN16 COG1 GGT7 FAM161B RPS6KC1 WDR47 FUBP1 STAC TFB1M RAD50 CSE1L DGCR8 TGFBR3 MYSM1 ARFIP1 AP3D1 PPM1E CHEK2 PLEKHG7 TIPE3 SEC63 BTBD8 DAGLA ACADSB CHAF1A SLC37A4 PLCXD2 NXPH2 SFT2D2 GCNT7 ALX1 NPHP1 IST1 ICOS NIPAL3 CCDC73 IAH1 IQCB1 EXD2 PDE9A YIPF7 PTGFRN PLD4 ASMTL IFT25 RPS6KL1 TDP2 CHGB SLC35F5 PHYHD1 SNCAIP PSME4 ARMC6 SNAPC4 ZC3H15 IL4R SNRPB2 GATB GALK2 AKAP17A ZBTB21 SMG8 GPR27 PRXL2C FAN1 SMPD3 CFAP161 RBKS P2RX1 MEI1 PARL CCDC66 CCNA2 TEX14 MRPL27 MTDH ZRANB3 RNF149 BAZ1A CLEC3A MPZL2 FAM110B MRPS22 RIOK3 DEGS2 VTA1 TELO2 MAP9 EVC2 TRMT2A ZBTB10 DPY30 P2RY8 MMP13 CROT TSEN54 PLAGL1 FAM171B SMYD5 XPO5 RCOR3 MYDGF PROSER1 ENPEP RAB3GAP2 CENPV ABHD6 GOLGA3 FAM107B CHKA MYRIP FUCA2 BRI3 ITPRIP GAPDH PIK3IP1 DUSP19 SMCR8 TAF5L IQCH FAM124A WASL LY96 ATMIN BCL2L13 GALNT15 TLCD4 DPCD NPNT AP4E1 KY ESS2 FASTKD2 PTEN HSF2BP VPS11 TRIM23 DECR1 REXO1 ECT2 UNC93A GGACT SKIC3 POLB HPS1 MDM2 CDKL5 FBXL5 ELK4 TMEM74 GPATCH11 ALG2 CFAP47 PHYH RAPSN CLN8 ARHGAP1 CAPN10 HEMK1 PAM GPR180 COG3 PLEK IGFN1 APOH CFAP58 FABP6 MOCS2 TSEN2 L2HGDH OTUD4 GRAP2 CYLD CWH43 CDKL1 ACAD10 HNMT SLC30A7 AGL RGR ZMAT3 TRERF1 EMID1 ANKDD1A MRAP2 USP16 DYNLT3 MIER1 TSC2 GPAM URI1 HS3ST5 MRTFB RIN2 TMCO6 CFAP418 ACAN RFX6 OTULINL CCNDBP1 ANKS4B TSPAN6 METTL8 SNX10 TMEM130 ZBTB41 BTBD7 NCAPD2 TSPAN9 TICAM1 WDPCP EXTL3 SON KIF14 MICAL2 ADGRG2 TRPS1 PNPT1 TRAF1 CSRNP1 SLC22A15 PPP1R26 RO60 MRPS33 DPP7 XPC ARRDC4 RASSF9 TIMM44 ATG4C PCYT1A TMEM43 ASPH RMDN2 LPCAT3 PRDM15 SLC18B1 PGCKA1 PXK SAV1 ZNF518B ALG14 TM4SF1 CA4 ASCC2 MOSPD2 LRTM2 MKNK1 LIMCH1 KLHL7 CST7 NCOR2 AP4S1 TMEM71 EMSY ELOVL7 MIGA2 TCEANC2 FANCB CLRN1 WHAMM FBXO2 FAAP24 ZUP1 PLD1 NRG2 LIPT1 TRUB1 TM7SF3 TMEM80 VWDE SHCBP1 CCNA1 ANKRD31 RETREG2 SCARB2 FOXN1 CFAP20DC CDC37L1 RPA1 PEX3 BLZF1 LAG3 G6PC2 SPDYA PSTPIP2 C18orf21 DZANK1 LRIT3 POLR1C TOR2A NPY2R IGSF5 P2RY14 NEURL1B KCTD6 GEN1 GGT5 ATXN7 TAF1A NASP CCDC32 SLAIN2 NAXD NDC80 MLXIP TMEM53 C7 MRPL40 RAB11FIP2 MFAP3 CPO SACM1L SPC25 DMBX1 MMAA F13A1 RSAD2 MPZL1 EFCAB7 BFAR NUB1 RSPH3 KCNJ16 RPF1 OFD1 TNFRSF19 CD38 SLC35G1 SLC35A3 LPAR3 PHF2 CEP120 TCEANC ZNF438 ABHD2 RILPL1 VIRMA DHCR7 RADX EFHC1 TMEM33 FAM131B CALHM2 ALDH8A1 TOR1B CCDC122 FETUB AQP5 INTS1 HAAO CRACR2B NUS1 MTRF1 NEXN HPF1 NMNAT2 CIT LRRC42 LRRC59 RNF168 CLXN NRDE2 FBXO38 SMIM14 PRRC2B FAM168B ANKRD13C PLEKHN1 SKA3 POLG2 PYGO1 CHST12 FAM114A1 INTS12 SACK1B ZFPM2 PIDD1 ASXL1 MSL2 MIOS EXOSC9 PIGW FGFBP1 CDC42EP3 DIXDC1 SLC36A1 THOC1 ERI2 CEP89 CLUL1 PROSER2 ZDHHC12 SMYD4 PLEK2 AACS EDEM3 BRD9 CPM C1D YIPF1 PLEKHD1 CCN1 DIS3L EDN1 DYNC2I2 ALS2CL ZNF148 TMC5 STN1 IQCE MATN4 GNPAT CCNB2 SLC38A6 SLC7A10 PCNX4 MED21 RIOK1 PCF11 TAB2 PYROXD1 NUP85 C3orf38 BRIP1 EIF1B HERPUD2 ATP23 NPAT SNRNP48 NDFIP1 VCF1 RAD1 OTOP1 AIFM2 BAIAP2L2 GMEB1 LRRC39 PIGX POP1 H6PD KLF3 OCSTAMP TCTN3 SLC25A33 ARHGAP19 INTS13 SLC38A11 SCAF11 ADGRL4 CALHM4 FBXO43 GFI1 YAE1 SMOX IFT46 FAM81A ZMYND12 DIPK1C LYRM9 PSTPIP1 LYVE1 CLCN6 PLEKHM2 TMEM243 NOVA1 FAM135B KLF15 VPS36 LRP11 KLF7 CAMSAP1 PCGF3 EDC4 PAN3 SLX4IP KANK1 CFAP251 KREMEN1 SEC22C MTFR1L SACK1H WDR19 ENPP6 ELF1 CFAP36 SLC22A7 USP48 KDM8 CWC15 MDH2 NEXMIF HERC1 TBC1D31 LHPP BCL10 SAMD7 POP4 GGH LACC1 FGB IL18RAP NOPCHAP1 SLC75A1 PCIF1 SENP6 MRTFA G3BP1 VPS54 NQO2 IL18R1 A4GNT SNX25 TFDP2 CEP135 VPS39 GEMIN6 USF3 SYNE3 ABHD3 KLHL42 PAPLN OXNAD1 SACK1A ARHGAP6 DBNDD2 SHQ1 CNTLN AUP1 NLE1 MISP TASL CYP19A1 ATXN7L1 LMOD2 YEATS2 SUCLA2 RAB11FIP4 GLE1 PIGQ ANKEF1 ANKFY1 ACSF3 GTF2IRD1 VGLL1 PHF3 RPAP1 CEP170B CUEDC2 CEP70 SPHKAP MPHOSPH10 CCDC141 RNF144B GEMIN8 XRCC5 RFX4 ZC3HC1 SVOPL FAF1 MTOR PIGB CCDC40 MYLIP MMRN2 NRSN1 PCMTD2 NPC1 NCF1 DONSON SCRN1 EIF4ENIF1 C2CD2 TRIP12 B3GALT6 SYT16 THOC2 DPT IL17B SLC29A1 MED16 MON2 MRPL32 INO80D SOX30 WAPL AP1AR STOX2 FAXDC2 LRRN4 ZNF804B CEP57 GPR158 TNFAIP8 HORMAD2 DHCR24 MBTPS1 PTK7 SLC3A1 HABP2 CXADR XPNPEP1 PLAA NRROS MAN2C1 VPS8 GOLGA5 IL9R IVD CCDC3 TOR4A POLH MBD5 DNAAF10 TPGS2 CNOT1 EMC1 AMER2 COMT SYT11 LRRC49 PLEKHM3 LRRC57 MPHOSPH9 ERMP1 IL17REL TNNI1 ATPAF1 SMG6 FITM2 G3BP2 GABPB1 IFT80 KLHDC8A CYTL1 COQ6 ZYG11B SANBR FAM135A SLC67A2 RERGL RCAN2 PPID CHAMP1 OSGIN2 HSPBAP1 LARS1 VPS18 SLF2 ITM2C MYO19 CTNS SLC25A48 AASDHPPT MTMR10 HADH TEX11 MGST3 ESCO1 TMEM69 HACL1 MTERF2 TRIM66 INPP5F GCC2 GSTK1 SCG2 TTC13 EIF2B5 RAD51C HTR2A SAMD8 RP1 KCTD15 EXOSC7 NUP205 AP5Z1 AZI2 MLH3 GMEB2 KNDC1 TEX30 MRPL39 ASRGL1 CFAP410 RIC3 ARHGAP31 ANKRD49 TMEM200A ASNSD1 SGSM3 EEF2K MBIP BAK1 TBC1D30 UTP3 GREM1 LONRF1 OSBPL9 CLBA1 AADAT SMARCAL1 TAX1BP1 DNAAF5 AK7 NPHP3 CD109 MLPH URM1 B3GALT4 CARF IDS SCAMP5 TMBIM4 ZNF106 TMA16 MAP7D3 OBSCN HMGCL DNAAF11 ALKBH2 KNTC1 CHAD GGCT ZNF451 SSX2IP TTF2 GLCE NDUFA8 SNUPN ABHD18 PHACTR3 RAPGEF1 IQUB TP53I3 HAUS3 C5orf15 GOLIM4 CYBC1 TMEM201 ZER1 TSPAN13 MADD UPB1
Column: molce-43-086_suppl_table.xlsx-Table_S13-Unnamed_1
Caption: which is substantially longer than the average lifespan recorded in 144 other avian species (**Supplementary Table S1**)

Genes (411): ECPAS TRAF6 USP16 FASTKD1 RBP3 COL17A1 BMS1 PTPDC1 GBF1 POLG PPP1R3A DDX43 N4BP2 CCDC191 BFAR AFTPH STIL ALG1 ACP2 GCN1 ALS2CL DCSTAMP AP5Z1 AGL EP400 SENP7 DEPDC1 MARCO CFAP161 TBC1D31 TICRR RSF1 CYP46A1 NVL LRIF1 IL17REL FANCA CHGB CRIM1 CSF2RA IFT27 NOD1 LRRIQ1 SERPINF2 GPRC5A POP1 SOD3 STRA8 TTN CKAP2 FGD6 DKK3 IL1R1 RNH1 C4BPA AK9 RESF1 IQCH MTUS2 CCDC14 PHOSPHO2 GTPBP6 CCDC80 KIF20A COBL DRD3 TMC5 NFRKB FNDC1 CCNI MYOT MOCS2 NCOR2 GNB1L CMYA5 TARBP1 TET2 ZNRF3 PACC1 SLC7A9 TRERF1 MRTFB CD274 TRIP11 EVC2 AKAP12 P2RY8 PLD1 UACA POU2F3 MED1 UTP6 FAM221A RPA1 ZNF518B JCAD KCNMB1 NCKAP5 THNSL2 CFAP251 TDP2 NRROS STK11IP GOLGA1 CFAP65 TMPO N4BP2L2 CFAP221 TSLIG3A PEX1 YLPM1 EEFSEC LINS1 SMYD4 TPD52L2 CARS1 RRP12 F8 PHYH UTP20 SHANK2 ERMP1 CEP57L1 COG1 CFAP54 P2RX5 ZNF438 FGD5 MTG2 CHML CDCA7L PCLO DRC10 SPG11 PARD6B IMPACT POC5 RMND1 UMPS SERGEF SLC30A7 TREM2 PHC1 ATAD5 ZCCHC8 LRRN4 CRYM TAF4B ZNF142 OBSCN GOLGA3 TRAPPC8 CD109 CHFR SACK1B ZBTB41 QRSL1 GPR158 BCL9 GPRIN2 CRTAM BFSP1 ANKS4B ZNF804B TMEM69 CDAN1 FUCA2 SYCP1 PECAM1 SETX DLEC1 PLPPR4 PMS2 SHROOM1 APOB LPAR6 TMC7 CEP76 NPAT CNTLN PLEKHG1 MAP7 SGPP1 WDR81 MELTF PRR33 RREB1 TNFAIP2 TCEANC HIVEP1 PNLIP EXOC3L4 CC2D2A SACK1H CEP120 RSPH9 XPO5 RTN4 COLEC12 IL13RA2 FKTN TFRC INTU USPL1 TTLL12 MLH3 BTBD8 PRRC2B CLSPN FYCO1 SORBS2 INHBA DIS3L SACK1D ST14 IAH1 TEX11 SNAPC4 PDZK1 CHDH CIT CEP290 EHF CFAP43 PLEKHA7 SYTL3 THNSL1 TRIM66 CPA6 SARAF EDN1 CCDC171 WNK1 KIF14 GASK1B CLDN2 CSPP1 TBC1D32 CFAP47 CCDC166 BCL2L14 AHRR NUDT12 RGS22 PSTPIP2 TMEM108 FAM234B PLEKHG7 NFAT5 NCOR1 MBTPS2 LRRFIP2 RPGRIP1L CPM NEMP2 PGS1 SKIC3 TSPOAP1 AGA SH3D19 ABCG5 TCP11L2 AHI1 ZNF451 PAM PAG1 SAXO6 DNAI7 STK36 KLF13 PLA2G10 CAPN10 DLG5 PDPR KIF24 ALDH1L2 SPNS3 SPART EDC4 ACAD10 RP1 AHSG KIAA1210 KNDC1 FGFBP1 BPNT2 ZRANB3 LGMN KIAA0408 WDR19 LSP1 CHGA VLDLR BAZ1A MAN2C1 PIK3IP1 TOP3A ICOSLG CRACD USF3 EPRS1 DDX55 MYO19 LRRK2 KATNBL1 MYCBPAP ANKRD31 FAM177A1 FAM13A NOLC1 ITGB4 ANKZF1 PIGL HIBCH SHLD2 GPR39 SYNM ARID4B SEC16A PLD4 TCTN2 NDUFAF4 SYNPO2L ELOA NCAPD3 CFAP69 ZP2 EFCAB7 FMN1 PDCD6IP COBLL1 DLGAP5 BPTF AMZ1 AIFM3 ZFC3H1 ASCC2 ITGA6 GSTK1 TMEM209 ZNF804A DNAJC17 CTH ANKEF1 IFT54 CDK5RAP2 ABCG8 PON2 MMRN1 BEGAIN F5 EIPR1 LYST FAN1 MRPS23 VWDE CEP162 SHROOM2 DEUP1 UMODL1 MCCC1 MALRD1 FAM161B TGM5 NUSAP1 PPP1R26 FAM135A TECTB ATMIN LTV1 METTL13 FRA10AC1 DCP1A CCDC18 AKAP9 ATOSA MIA2 ZFYVE26 CPO GNE NFE2L2 TRMT9B HAAO DNA2 RFTN1 TTC29 GTF2IRD1 TNIP1 WDHD1 GCC2 BRCA2 NPHP3 CCDC146 ARHGAP11A NCAPG DYNC2I1 OPTN PPP1R42 SKA3 TCTN3 REV3L FSD2 TMCO6 GPR141 BLTP2 BUB1B PRP4K CEP85 DPP7 HEATR1 GOLGB1
Column: molce-43-086_suppl_table.xlsx-Table_S14-Table_S14_Species-specific_amino_acid_changes_of_the_red-crowned_crane_and_common_ostrich; molce-43-086_suppl_table.xlsx-Table_S14-Unnamed_7
Caption: which is substantially longer than the average lifespan recorded in 144 other avian species (**Supplementary Table S1**)

Paper: PMC6999708
